Paper: PMC8526019
Source: Rummagene, which extracts columns of genes from supplementary tables. Genes are given as human symbols even where the study used another organism, and not in the table's order.

Column: KAUP_17_1847461.nxml--Bait
Caption: coupled to MS-based quantitative proteomics to uncover the roles of proteins involved in autophagy (**Table 3**)  PL-MS studies in autophagy researchAP4E1/M1LGALS8LGALS3LGALS9MAP1LC3AMAP1LC3BMAP1LC3CGABARAPGABARAPL1GABARAPL2MTXOPTN-TAX1BP1STK38TBC1D14TEX264
Genes (13): LGALS8, LGALS3, GABARAPL1, GABARAPL2, TEX264, MAP1LC3B, LGALS9, STK38, TBC1D14, MTX1, MAP1LC3C, GABARAP, MAP1LC3A
